Paper: PMC10349994 (part 1 of 7)
Source: Rummagene, which extracts columns of genes from supplementary tables. Genes are given as human symbols even where the study used another organism, and not in the table's order.

Column: media-5.xlsx-Upstream_T21vD21_RNA-Upstream_Regulator
Caption: TNF, TGFβ1, NFκB, based upon the RNA-seq results (Figure 1 – figure supplement 1F; **Figure 1 – source data 5**)
Genes (2256): NHERF1, RHOA, GREM1, ANKRD42, CD27, CHEK1, RAB1B, GCLC, MEIS1, TNFRSF4, ETV4, FOSL1, PLK1, DLX1, NFKBIB, THRA, HAS1, BCAS2, SAFB2, USP18, SERPINB5, NR0B1, NGLY1, OXTR, GFI1, WT1, DGAT1, ADAM17, GNAI3, CD2, HSP90B1, SLIT2, ZC3H14, ERN1, STING1, BCAR1, TDP2, PTGER2, PRDM1, THBD, EHF, CYP19A1, SPRY2, ILK, CNGA3, PDK1, TREX1, ELF1, CDC73, GSN, PPARD, RNF138, MAF, WWOX, PARP1, EPO, VCAN, USP22, KDM4B, F13A1, EEF2K, IL13, MAPK10, MMP9, CPE, MUC4, RB1CC1, DDR2, TNFRSF10B, DGCR8, CD86, NSD2, NME1, PLAUR, PALMD, YWHAZ, MAP3K1, EIF2AK4, CCK, NOTCH4, SOCS1, LPA, STAR, CITED2, PHF12, NT5E, ILF3, RNASEL, AMBRA1, PLAG1, EIF4G2, PIMREG, EGLN1, PRKCD, PPRC1, TNFRSF1B, S1PR3, PIEZO1, CNR1, TNFRSF11A, TRIB2, ANGPT1, CIP2A, GMNN, ASAH1, CLDN7, JAK3, MALT1, IFNA16, IRF6, MED28, TNFAIP8, RUNX3, LETMD1, TNFRSF8, PAX5, MAFF, RAP1A, IL2RG, ZMIZ2, MYBL2, CD69, CASR, SH3TC2, ABCB4, ATP6AP2, LRIG1, SIRT6, VEGFA, IFNK, ATG7, PBLD, CUX1, NEDD4, CAT, AXIN1, CDK2, GABARAPL2, KLF6, RUNX2, KCNN4, IFNL3, TLR3, DNM1L, PLAU, ADAMTS18, LTB4R, MAPK7, ATF4, PARK7, PRKG1, LCK, BATF, FOXP1, TGM2, CLEC14A, PLAGL1, HNF4G, SLC7A2, POU2F1, NELFE, STAT1, PKNOX1, HFE, RPS6KB2, TRIM37, STX11, CDKN1C, CD226, PGR, DNASE1, WWP2, IL18BP, PPP2CA, TGIF2, CX3CL1, UBA7, NDFIP1, ASF1A, PIM3, TAB1, SOCS3, S100A9, MDM4, ITGA3, CFB, TASP1, KDM5B, HMOX1, CD9, HDAC4, SOX4, TMEM120A, CLDN2, FKBP4, RNF187, TAFAZZIN, SP4, TCF12, HDAC2, IFNAR1, DYSF, TSPO, F2R, EFNA5, LNX2, TMSB4X, TLR5, ITGA5, THPO, MGAT1, DDIT3, IL36RN, NFATC1, ELP3, SMARCA4, HAO1, B4GALT6, LAMA4, HOXA5, JAK2, ALOX5, COMMD1, MARCHF3, ELANE, PPP3R1, P2RX4, PECAM1, IFNA2, SIN3A, FCER1A, LDB1, PLD1, PTPN3, SMPD1, PMP22, CHD4, CSF3, RTN4, LILRB4, SENP3, MAPK1, IFNA4, NFE2L2, CD70, PTK2B, SH2D5, LHCGR, F3, HLA-E, IKZF3, TIFA, PPP1R15B, OVOL1, IL4R, SSRP1, SLCO1B3, PDE3A, GRK2, TLR6, DDX17, RGS2, NELFB, DOK1, RELB, MAFG, KAT2A, C7, GMFG, SMAD4, NRG4, RBL1, TNFSF10, MAPT, ITGA1, TRPA1, ADRA1A, ACOX1, MTA3, IL17RA, IFNL1, RPL22, MRTFA, CASZ1, NR2E1, NAE1, DMD, THBS4, HECTD2, CD4, EGFL7, TNFSF12, CYBB, ZNF217, BCL11B, NFKBIZ, MBP, GPS1, WLS, GFAP, MMP14, RTKN, UACA, LGR5, CSF1R, JUN, LEPR, LPAR2, LMNB1, ASCL2, TBX2, PSMB10, LASP1, FANCC, SMARCD3, TBX5, RETN, EBF4, IL36G, HEYL, UGCG, CBLB, FFAR3, PPM1L, MAP3K2, TCF20, ERBB4, HMGB2, TFAP2A, PLA2G4A, PPT1, FUT7, DACH1, SOX2, JAG2, BMPR1A, LY6E, SLPI, MYOC, RND3, SUV39H1, E2F2, BRD4, CLEC6A, TOPBP1, GABARAPL1, HOXA7, RABL6, LEP, RAC2, OSM, SOD2, HNRNPK, SLC29A1, ERBB2, PYHIN1, TP73, ACE2, SH2B3, RPS6KA3, DRD2, SELPLG, SENP7, ORAI1, PHIP, TASL, IFNL4, E2F4, CCDC88A, PURA, ID3, PDGFRA, KIT, MBD2, ACTL6A, IL7R, TRPS1, NTRK2, TGIF1, OLR1, TMBIM6, KLF11, KMT2D, LY6K, NTN1, LIPG, RIPK3, NONO, DDIT4, MMP2, RANBP9, CTF1, RAD51AP1, AIMP1, MDK, RGS10, GNRH1, SCAP, RXRA, KCNIP3, SERPINH1, S1PR1, PPP1R13L, CD46, FN1, POMC, YTHDF1, ADA, OSCAR, COCH, BDNF, ETV7, APOA1, TNFRSF25, IRF8, NHLH2, FOXF2, MEIS2, GRIN3A, ZFPM1, BAG6, FSTL1, TBX21, CD28, FCER1G, CDK6, WDR5, SHH, TFRC, NBEAL2, CCAR1, HOXB4, CRLF1, PTEN, IL15, BMPER, MERTK, RUNX1, DGKZ, SLC15A4, UCHL1, COPS5, CGA, CIC, STAP2, NEK10, CXCL17, HNF4A, IKZF2, RBP4, ZNRF3, TCIM, BCL2L1, AR, SUMO3, ELK4, TNFRSF21, IGFBP3, LTC4S, ZEB2, NKX2-3, F2, BTK, DOCK8, FBXO2, CD3E, PLCG2, IRAK3, ABL1, LRAT, BTNL2, CLIC4, HSF2, DUSP10, CCL15, TINCR, KLF5, FGF4, MTOR, PRKAR1A, DGKA, PNPLA8, GSK3A, AIP, DICER1, BID, NFAT5, CD24, KDM4D, HOXB7, ATF2, MED15, SMAD3, HOXC6, IDH1, STK38, CMKLR1, OXT, FTO, EIF2AK2, MED1, RLN2, S100A6, PTPN6, FZD9, MSR1, YAP1, MED14, SAT1, TRPC3, TEAD3, CD36, COL5A1, ZC3H12A, FGF10, S100A8, TLR2, RFC4, CALCB, LMO2, NLRP12, CRIPTO, NR1H2, OPRK1, SOD3, MRTFB, ALKBH5, BMP6, CCN5, RHO, IRAK1, ZBTB7B, ATG5, PTGES, NTF4, NDRG1, PPARA, TKT, CXCR4, TBK1, SRPK1, TNNI3, HDAC6, SMARCD1, CTSZ, NR0B2, DKK1, CBL, EDN3, ONECUT1, ADGRE2, MAP2K1, PTPRC, TAF4, PIK3CB, DPP4, TFAP4, GNAZ, PLA2G2A, ALOX15, PIN1, TGFBR2, IL17RD, SMO, NR5A2, AHI1, TREM2, PF4, INPP5D, ANKRD17, DHX58, MAP3K5, MZF1, IL7, ADGRF5, SNAI1, UPF2, BMP5, STS, BHLHE40, XDH, SERPIND1, TRAF3IP2, TENM1, ICAM1, TRIM24, IL9, SCD, PLP1, ITGAM, PON1, FGFR3, F7, SERPINE1, FOXA1, KNG1, ARB2A, PIKFYVE, MEOX2, HCK, NGEF, IL12RB2, CXCL3, HDAC7, PIK3CG, IRF9, SERPINF1, KDM1A, S1PR2, MAP3K11, CD19, FEV, DEF6, MAP2K2, GPNMB, ULBP1, WWTR1, CD200R1, LAMP2, NCOR1, SLC8A1, ARRB2, CCL22, AKT1, KDM4C, RASSF5, CXCL10, ST13, ACVR1C, TYROBP, NQO1, MAP2K7, DLL3, ANXA7, PIWIL1, LGALS3, SOX1, MYD88, COLGALT2, IL23A, DDB2, JAK1, MAP2K5, PELI1, IGF1, RASSF6, BMPR2, HOXB13, P2RX7, TNFRSF1A, PRKCE, SIGIRR, LAMA5, IL1B, TGFA, FOXA2, TNK1, COPA, AXL, ATIC, PPP3CA, TRAF3, SOD1, HIVEP1, EHD1, PDCD10, PRF1, EGR3, RAB2A, FPR2, STAU1, ATE1, GPR174, KAT2B, URI1, DAPK1, ELOVL2, GPX8, INSIG1, CXCL13, PRTN3, EGF, IGFBP1, IHH, IAPP, TNFRSF18, PLCG1, AMBP, BCL2A1, ZBTB32, CAMK2A, DUSP14, ANGPT2, DLL1, KDM4A, NME3, IL18R1, SFTPA1, ERVW-1, SASH1, VIM, IL20RA, ESRRG, NFKB1, PLK2, NOSTRIN, CYBA, OSMR, IDO1, SAV1, GAL3ST1, EPHB1, TNFAIP6, STUB1, SELP, CAMP, IRS1, CLEC7A, PRL, MET, DEPTOR, PPIG, KDM3A, USP19, ZNF507, MGAT3, NET1, RAP1B, MAP2K4, NFKBIA, TRADD, ESR1, BTG1, BCL10, IL17C, LATS2, PFKFB3, NLRP10, CXCL2, RBPJ, ITGB4, SKI, KL, PBX1, IGFBP5, PDX1, EIF3E, FAS, ADIPOR2, PITX2, ARF1, TNFRSF6B, MSC, NLRX1, FMR1, RARA, ID1, CASP1, CSNK2A1, ABCB1, FLT3, ZFP91, ABCG1, TLN1, ELK1, TICAM1, GH1, TAL1, MARK2, CEMIP, GPR84, L2HGDH, GADD45B, LMO1, MANF, LRP1, POU2F2, SPIB, ASCC1, CBFA2T3, SLC7A5, CBX5, CYSLTR1, CRP, BAK1, MSTN, DTX1, BMX, CCN3, LILRA5, SCGB1A1, PHF10, SHC1, STAT5A, IRF2BP2, PRKAA1, NCOA4, PRKCA, TNFAIP2, ST14, SRA1, TNFRSF9, ATG16L1, EPHA2, EIF2S1, HOXA3, IL27, PIAS1, TP63, CYP2J2, XBP1, PAX3, ERBB3, CST5, NRP1, LIN28A, PCLAF, SLC6A4, RDH8, ZNF395, SQSTM1, DKK2, SETDB1, LAT2, OTX2, PTGS1, PEMT, ACSS2, APP, RIGI, MYOCD, NCSTN, KRIT1, ACVRL1, SMARCA5, PPBP, TNC, TRAF3IP3, HOXA9, ITGB3, NCAM1, ADORA3, SATB1, NFAM1, KPNA2, BLVRA, MIF, TF, LTA, BLOC1S5, CFLAR, RAD21, CXCL1, ZAP70, CTH, MAP3K14, CCL1, DCN, FOS, PTF1A, OGT, CCL5, PHF21A, RBM5, SRF, SOST, MRGPRX3, PRMT5, ATOH1, VEGFD, ZMPSTE24, PRKDC, ITIH1, MAPKAPK2, EFNA2, MMP12, DIO3, CTR9, PIK3CA, CLEC10A, NDUFA13, ESRRB, EZR, COMMD3-BMI1, LGALS1, CD40, CCN2, TPM3, CXCL8, ADGRL2, SKIC2, ECSIT, LPL, MEF2C, CRKL, DYRK1A, PTGIS, SGPP2, FKBP10, CD80, VAV2, ZMYND8, HMGA2, GATA4, RNASEH2B, FAT1, SPRY1, STEAP3, BMP4, NR4A3, ELN, ITPR2, PREX1, IL36A, AREG, CORT, KMT2A, VTCN1, IL11RA, EED, IL33, PTAFR, PHB1, DUSP5, FABP2, NCOR2, MAPKAP1, NR1I2, RARB, IL17B, EPHA4, PCGF2, CDC37, PAX2, SUMO1, PROCR, PDE5A, SOX6, BTC, TOX, EGFR, YY1, KDM6B, ARRB1, AP3D1, CHD1, SRGN, ETV1, PROC, CDK1, HNRNPAB, TSC22D1, FANCA, BRCA1, MDGA2, NRTN, CXXC4, CD40LG, FFAR2, HDAC1, REV1, ENG, IRF2, IFI16, SPZ1, PTHLH, B2M, MAP3K8, SPHK1, IL17A, LTBP1, BAG2, LAMC1, C3, IL1A, FBXO32, CTNNB1, ABCC4, MAP3K21, PRKCQ, PTX3, RAG2, CCL11, HMG20A, LY86, MEF2D, MEFV, HOXD10, CYB5R4, LMNA, TSLP, NCR1, H1-2, ZNF207, CST3, GIP, CLU, IL1RN, PRDM16, PDK2, NEK6, IL25, LCN2, GABARAP, DRD5, NPC2, TNFSF9, INHBA, EDNRA, CRH, ROR1, HIPK1, RXRB, NPC1, FLT4, PSMB11, MSX1, BCL3, HIVEP3, TNIP3, HDGF, LIN9, HSPB1, TMPRSS6, RNF34, PDYN, DHX9, AMH, ASXL1, NR2F1, USP38, NR3C2, CD6, MIA, NFYB, HCAR2, IL1RAP, ERG, KDR, GALP, FYN, KCNK9, MYRF, RACK1, MGAT5, HMGB1, ATF1, GPAT4, HDAC3, HCAR1, ANO1, PACS1, ITGB2, BICD2, CRHR1, DAXX, TLR10, PADI2, GABPA, UXT, IL31, LYL1, FCGR2B, H1-6, MRPS18B, PTGDR2, GLRX, RGS1, EWSR1, VIPR1, EFNA3, NTS, ITGB1, NUPR1, DNASE2, IRGM, MS4A1, CD47, CXCR1, H2AZ1, DDB1, GNAQ, PLA2G1B, MITF, MECOM, IRF7, ERRFI1, MFN2, ETV6, HLX, PPARGC1A, MAPKAPK3, FBXO44, APBB1, MBD3, NPM1, TNFSF14, BRD2, USP1, SFRP4, BGN, PRKCB, FGF2, SAMSN1, TRIM14, EGR1, HIF1A, FYB1, RANBP3L, BMP10, IFNA10, LRRC32, HSP90AA1, TGFB3, IL12B, HGF, IFNA7, ARHGDIG, CNOT6, IL6ST, PEA15, GRP, SP1, IFNA5, MST1R, NFATC2, MAPK3, FSHR, DUSP16, KIDINS220, PIP5K1B, SYK, SHARPIN, HOXB5, ACKR2, IL27RA, LATS1, VLDLR, GJB2, RETNLB, MCL1, ALB, GRHL2, GATA3, TIRAP, FOXO3, ID4, NR3C1, SULF2, FABP5, MAFK, GRN, MYO6, CEBPE, MASTL, PRMT1, CXCL12, TFAP2C, CD200, CCRL2, RASSF1, PTPN2, ACTN4, GPR39, PKNOX2, GADD45A, ULBP2, EP400, IFITM3, TICAM2, PIP5K1A, AGER, CYP1B1, MYOD1, LY75, RNASE1, SDC2, MSGN1, LDLR, TLR1, CYB561A3, CERS5, PA2G4, LAMB1, IRAK4, TRIM29, CREB3L2, COL1A1, WRN, CEBPB, POSTN, TRIB3, CLEC11A, IMMT, ARHGAP21, IL1R2, MAFB, STK40, C6, ZBED6, TNFSF13, TGFB2, KLF7, MDM2, TRIM28, CCNH, HIF3A, SMPD3, DHCR24, ARID3B, TIGIT, ASCL1, RUVBL1, IRF5, NANOG, LRP5, GPR183, ISG15, FASN, GPS2, MFSD2A, GSTK1, MXD1, TAF7L, CTSC, ANG, UCP1, NPPC, TM4SF5, EIF4E, CDX2, LGALS8, FKBP5, RHOB, GDF9, EZH2, MOG, ARID2, MIB1, IL2, VTN, PTCH1, EFEMP1, DLL4, STAT6, IKBKE, CDKN2B, TAC1, IL21, C5, PLA2G2D, IGF2BP1, MAOA, PTP4A3, TEAD4, MAPK11, GRM5, HSD11B1, N4BP1, RAG1, ALDH2, EBF1, FZD8, SETD2, KLRD1, PLA2G7, APEX1, PTGER1, HES1, EP300, UCN, SMARCC1, IL32, LPAR1, PLCE1, ECM1, LAT, IL19, SLC22A5, GPR15LG, MC4R, FLI1, IL31RA, PPP1CA, TEAD2, NEUROD1, ITGA6, ARL5B, FOXP3, DSCAML1, ZBTB17, CHIT1, NEUROG1, EHMT1, GFRA1, CRY1, TCF7, RBBP8, PTPN11, SGK1, IL12A, VWF, PTPRR, TFF2, ZBTB7A, KLF10, BMP7, PRNP, CCR2, CCL21, CCL4, ZMIZ1, ARID1A, MMP3, ARHGAP31, COL18A1, ADRB3, IFNW1, PDLIM2, ITGB8, HERC2, LAIR1, HDAC11, HOXA13, UNC93B1, FGF7, BAX, LEF1, PRKAA2, HSPG2, SLC13A1, GATA6, CLEC2A, ITGA9, MFAP4, CTBP1, FADD, IL37, HTR7, RPL13A, EIF2AK1, SYVN1, SERPINE2, CEACAM1, APOH, DSCAM, PTH, FGFR1, SELE, CLEC4A, METTL14, EIF4B, TRAP1, BIRC5, IFNGR1, PLAA, PARP9, GLIS1, AGTR1, ITK, TCF7L2, CTSE, IL33R, DUSP11, SIM1, AFP, LRPAP1, ICOS, GATA2, SNCA, LECT2, BMP2, CNOT7, ADRA1B, OTULIN, NLRC4, CCL3L3, TRAF6, IL17F, RNASE2, SREBF1, S100B, CBFB, FBXO42, TPR, SAMHD1, SOX11, CTLA4, MEOX1, IKBKG, CCL18, TLR7, BCL2, SIGLEC8, ITGA11, NFIX, MNT, APCS, IFNG, BMI1, IRF3, FOXO4, HSPA5, RPS6KA4, SST, APOE, CCN1, DMP1, PLA2G10, ALK, CASP8, TXN, CYP27B1, VDR, FOXC1, DTNBP1, ST8SIA1, HEY1, P2RY2, CXCR2, CCL19, TLR4, ADAP1, EPHX2, GNAI2, RORC, STAT4, IGFBP2, ATP2B2, USP28, CREB3, SFRP5, PHLPP1, MESP1, KDM3B, CNTF, CARM1, SFRP1, WNT5A, GNA13, HBB, NAMPT, SMAD1, NFIL3, PARP14, CCL20, SMOC2, S100A4, GHR, HYAL1, SOCS6, PGF, HOXA1, GAB2, C1QA, SIRPA, IL16, PDE4D, KLRG1, IFNAR2, CNR2, NRAS, METTL3, EFNA1, BRD7, GAS6, PAF1, MTA2, PARP2, USP8, MFAP2, SPHK2, PROM1, GLI3, TLR8, CTNNBIP1, CISH, ADORA2A, PTGER4, HAVCR2, SERPINA3, LGALS9, TIMP1, PAEP, ATF7, NTRK1, TCL1A, MTA1, NUDT16L1, RBX1, RPTOR, MUC1, BIRC3, GBP5, AKT3, ADORA2B, MVP, PXN, KEAP1, MLANA, PAK2, ARHGAP5, EIF2AK3, IL2RA, IL10RB, SIRT1, TRIM27, CERS2, MYCL, PTPN22, TET1, IL5, NNMT, TBX1, ATXN1, PXDN, SPP1, ST6GAL1, NR6A1, RBL2, SRSF2, TUG1, RORA, PIK3R1, NEU3, EMD, RHOC, IL2RB, CHRM1, TEAD1, KLF17, SREBF2, NFKB2, TFDP1, PIAS2, CGAS, IKBKB, ID2, NODAL, PRKD1, HPSE, IRF4, PDGFC, STIM1, PCYT2, IL36R, TAC4, PLP2, CAV1, SMARCB1, RASGRF1, PSEN1, HAVCR1, NOTCH3, LGR4, NRIP1, PIM2, GPRC5A, C5AR1, LLGL2, MFAP5, IL24, ASIP, CCDC50, PTTG1, RELN, PDCD4, HMGXB4, ANXA2, SERPINA1, USF2, ZNF768, PAX7, HOXA4, PRRX1, PPIF, ZBTB18, MEX3A, HSF1, CCL3, OPA1, MED13, CREB1, KAT5, KLK1, KLF2, PDGFRB, CCNE1, REL, TWIST1, LRBA, IL15RA, DBI, UCN2, CKAP2L, SMAD5, SMAD7, WNT1, NGF, KLRB1, P2RY12, IPMK, PTP4A1, SOAT1, IKZF1, RLIM, RUBCN, IFNA21, SUZ12, NGFR, GPC1, MTTP, BTG2, NFKBID, PML, NR4A1, ZNF281, PPP5C, GJA1, SRSF3, EDN1, ELL2, RNF111, EIF4EBP2, NCOA2, CREM, ENTPD1, NKX2-1, EPCAM, SALL4, TFAP2B, GDF11, FLT1, RELA, RARRES2, FOXO1, GDF15, BIRC2, GATA5, CYLD, CD53, HMGA1, REST, TNFRSF17, CXCL16, HUWE1, PRKCH, GPX4, CD38, ANGPTL3, CREBBP, LYN, IL10, ALOX15B, CEBPA, GCLM, HLA-G, FHL2, DDX25, GLIS2, HOXD3, SOX5, EREG, TNFSF11, PANX1, BPIFA1, MYC, IFNE, TRA, STAT3, OGA, CCR6, NFKBIE, TGS1, NFATC3, BAHCC1, FGF1, IFNA14, GPBAR1, FERMT2, ZBTB16, C9, TERF2IP, CDK4, PRKN, TCF3, F2RL1, PI3, WNT3A, IL6, COL17A1, TGFB1, CREB3L4, SEL1L, OGG1, HOXC11, RC3H1, ORM1, TNFRSF10A, WAS, KLF1, ESR2, ACSL5, FOXL2, PDGFB, PPP1R1B, ATM, SP3, NDP, KLF4, TAS2R14, FOXM1, TRRAP, FEM1A, GAS2L3, NRG1, ARG2, SENP6, MAZ, IL17RB, GPR132, STAG2, POLR2M, IQGAP1, IGF1R, IFNA17, LBP, CDK8, PLAT, JUNB, ZBTB20, ATP7A, CCND3, SMAD2, FCGR2A, ADAM10, PDCD5, CLCN5, IL12RB1, FBXW7, LTBR, CDH1, CTBP2, TP53, TARDBP, CD276, PILRA, INHA, CINP, GNAS, LILRB1, HTT, AGT, RCAN1, SUMO2, ANXA1, MECP2, LY96, BTRC, GNMT, MEF2A, AKIRIN2, SWAP70, PTPN1, HIC1, KCNJ10, ADIPOQ, AEBP1, TNFAIP3, ARID4A, ATP8A2, NUP62, INS, CYP46A1, TNFSF18, EGR4, WNT5B, GSTO1, MMP8, IKBIP, QRFP, DNMT3A, SGCD, MAP3K7, SELL, IFNA6, USP7, TNF, CD44, CELF1, LIF, PIWIL2, CSF2, PTPRJ, CADPS, TFEB, SRSF1, CDKN1A, NAB2, ABCA1, KCNA3, RAF1, GNA12, BCL2L11, PPP2R5C, ROCK1, TFE3, PRKCI, TRAF5, RIPK2, GSK3B, ARHGEF2, TSC2, RC3H2, RNF2, CCL2, SEMA7A, CTSB, CHD7, RARG, ARNT2, KRAS, CD160, IL3, NOTCH1, HOXD8, S1PR4, BGLAP, CTNS, IL18, SLC6A1, CAMK4, ARNT, ANTXR2, ATP7B, MAPK9, TCIRG1, POU2AF1, NCF1, CTSS, RAC1, VAV1, LTBP4, HRAS, TTYH1, SS18, ORMDL3, PDCD1, NOS2, DLK1, ACAN, SPINT2, A2M, TGFB1I1, CLOCK, PGRMC1, QKI, PELI2, MMP1, TRAF2, FLT3LG, SPDEF, AATF, BACH2, MAP3K3, SMPX, TSC22D3, IL36B, MAPK13, BCL6, NOX1, PCSK9, SPARC, LHX1, LIN28B, RNF152, ELAVL1, NLRP3, RPSA, NLRC5, PRDX2, PPP1R13B, TPH1, NUMB, SOX10, DLG1, GSE1, TGFBR1, KRT17, EBI3, TRIM3, SAA1, NMU, ERF, PIAS4, MAML1, STK4, TNFSF13B, CHUK, ZNF382, IL11, MAPK14, CD5, DIABLO, PRKACA, UBA1, PRKCZ, IL1R1, SMARCA2, RET, DEK, CD180, CD14, SFN, PPARGC1B, PSMC3IP, TSC1, HNF1A, CLEC4D, ADCY7, RPS6KB1, SDC1, PPP1R15A, PNPLA7, NOP2, CLEC4E, TCF7L1, THRB, CCND1, GPER1, MUC13, IRF1, SIAH1, KITLG, SYNCRIP, FABP4, NSD3, OPRM1, RIPK1, BRAF, TAF6, MYF6, HS6ST1, PRCP, ATAD3A, GATA1, MAPK8, PELP1, UTRN, FLCN, ITCH, MAP2K6, CIRBP, NOTCH2, PNPT1, PRDM5, DMRT1, TLR9, NR1H3, JAG1, BCAP31, SMARCE1, TEF, GLI1, CHRNA7, TRB, UBE3A, TRIM2, E2F3, SOCS2, JUND, PILRB, CARD9, CHEK2, PHF1, SOX9, TAF1C, NEDD9, FGF8, MKNK1, MMP11, IFNA8, E2F6, CDK9, SKP2, COLQ, SPI1, BCOR, C3AR1, EIF4EBP1, APLN, TOB1, ZNF598, LIPE, SIX1, C9orf72, IRF2BP1, ROCK2, CRYAB, MAPK12, ZEB1, SOX3, ACSL4, CCAR2, PLK4, NOX4, RPS6KA5, TYR, MXI1, TRPC1, CSF1, GDF2, BAG1, GFI1B, ZBTB10, SLC2A1, GNL3, BNIP3L, PTGER3, SGPL1, PARPBP, CDK19, CTSK, CSNK1A1, MYCN, ZC3H12C, HEY2, ACKR3, NSUN6, INSR, ROR2, ERN2, C5AR2, TET2, SUPT20H, MST1, ATF3, APOC1, HNRNPA2B1, SUB1, CTTN, WBP2, HNRNPD, TIMP3, PRMT2, KLK5, CALCA, SELENOS, IL21R, CDC42, MACROH2A1, CDKN1B, LAS1L, MYB, PBX3, HSPD1, DCAF1, ASXL2, AHR, PKM, HEMK2, FCMR, XIAP, HSPB8, IL22, EGR2, POR, ADAM19, DUSP1, CTSG, IQGAP2, BSG, HIPK2, NCOA5, CUL3, AIM2, TAP1, MGA, DNMT3B, IFNL2, SRC, HOXA10, HHEX, NELFCD, MAP2K3, CD300C, NPPA, AIF1, TPSD1, USF1, DAG1, ARID5A, B4GALNT1, IFNB1, NASP, FRS3, PADI4, MAP1LC3B, NCF4, HRG, COP1, NR1H4, PDPK1, SIX2, PROK2, ANGPTL8, CLEC4M, TREM1, NFYA, CD81, CLEC4G, DAB2IP, RB1, PROX1, SAG, VCP, ADCYAP1, NKX2-5, NCR3, SYT11, IL10RA, SDC4, FGFR2, ETS2, EN1, ABCA4, VIP, STRA8, KAT6A, MCF2, S100A7, SPATA2, PRRX2, PIK3CD, AIRE, PKD1, NREP, TCF4, SF1, SH3KBP1, KLF3, EPAS1, EPOR, RNF31, NELFA, PLA2G4E, PON2, MAPK8IP1, EIF6, IL26, IL4, CRX, STK11, TXK, PBRM1, PTGS2, BAP1, TRAIP, PIM1, TEK, YBX1, GLI2, PIK3R2, MAVS, TRH, NEK7, POU5F1, IL22RA2, CCR5, RBCK1, ALOX12, STAT2, ANLN, NR4A2, CREBZF, PTK2, ETV5, METRNL, HIRA, CDKN2A, GAS1, CASP4, AKT2, EOMES, GAPDH, ATF6, RYK, SUPT16H, HNF1B, IL6R, CBX7, CLEC12A, AURKB, ETS1, IGF2, TANK, SPON2, TYK2, HOXB9, APC, NCOA1, CSF2RB, CTCF, LRP6, RAB7B, PEBP1, SNAI2, VHL, NOD2, MED12, SP110, PPARG, PLG, SCARB1, E2F1, CEBPD, ITGAL, TFPI2, TNFSF4, RGS19, CD274, TNFSF15, PAX8, NCR2, STAT5B, ELF4, ITGAV, TRPV4, ZFP36, TWIST2, HBEGF, RIDA, ESRRA, TRAF1, FGF19, MAX, FOXC2, NEIL2, ACTB, ZBED2, IFIH1, CD244, MEMO1, FASLG, THEM6, PLCL1, CD300LF, GTF2IRD1, PCYT1A, E2F8, DNAJA3, SERPINC1, TERT, FOXF1, TNRC6A, CKS1B

Column: media-5.xlsx-Upstream_CAvsCtrl_D21_RNA-Upstream_Regulator
Caption: TNF, TGFβ1, NFκB, based upon the RNA-seq results (Figure 1 – figure supplement 1F; **Figure 1 – source data 5**)
Genes (1294): KITLG, S1PR1, PIK3CG, INS, RAB7A, KCNN4, ADCYAP1, PPARGC1A, KPNA4, CBFA2T2, FDFT1, HDAC5, CLDN1, E2F3, PRKAG3, DNAJA3, TAFAZZIN, SCARB1, MMP1, RUBCN, TRIM32, TSG101, CYP19A1, NOD1, CFL1, MAP2K2, TLR9, GRIN3A, CD80, TICAM1, DDIT4, ERG, F7, LMO2, STX3, JARID2, TOR2A, FADD, STK11, JAK1, CYBB, CTNNBIP1, WNT3A, AGT, ARNT, SELL, APOH, HEMK2, CNR2, NEO1, INTS11, IL2RA, CREB1, CTSZ, PTGS2, LRRC32, CD40, ACKR1, EEF1D, MAFB, LPL, F2RL3, EPAS1, IKZF2, POSTN, EDN1, STAT4, PIWIL1, CREBBP, PAK2, RAC1, KLF3, CNTN1, MUC2, BCL2L11, CTF1, STARD5, CTSG, PPP1R1B, MAPK7, NFKB1, BRD2, DSCAM, GRB10, MASTL, MOG, JUND, PLK4, PSMC1, MAP3K3, TARDBP, HAVCR1, ASAH1, TNFAIP3, CD38, CDC73, ARFGEF2, BEX2, SERPINB7, SELP, ARRB1, ZNF366, MVP, SOCS3, BPIFB1, ZBTB32, F13A1, NCOA2, C5, CYP11B2, CSNK2B, EIF2AK2, PRKCA, GPR132, NOX1, CCN5, GZMB, BMAL1, SRF, IL25, KCNIP3, LEF1, CYSLTR1, GDF15, CRLF2, CHKB, PSEN2, DYSF, MC4R, FGFR3, ITGAV, PRKCD, LEPR, BCL11B, CHEK1, POU5F1, SNAI1, SUPT16H, PRKCB, PPP2CA, NFKBIA, L2HGDH, BMP2, IL27, IL4R, STAT3, ZC3H14, STAT1, RC3H1, ODC1, CDC20, GDF2, PLA2G10, MYDGF, TSC22D3, ATF7, DCN, LIPE, GLI2, BMP7, NPY, LASP1, RBL1, TRPM3, MAP3K7, APOL1, MAPK9, HFE, FBXL16, ZBTB16, PTPN6, TRAF3, NRG1, PTPN1, ARHGAP21, HNRNPK, KRT17, NBR1, CDH5, AGER, TAFA4, TCF4, ICAM1, NAB2, ETS1, SMARCE1, SNCA, GHRHR, FPR2, CASP2, COLQ, IL2RB, RBCK1, IDH2, RTKN, PRKACB, RNASEH2B, UTP18, RNH1, AHR, PRMT2, BHLHE41, TGM2, LTBP1, TREX1, YAP1, ATN1, CXCL12, HSPG2, BMP10, KMT2D, HBEGF, EPCAM, SF1, DGCR8, IL4, TRADD, MAPKAPK2, PTGER1, CERS5, CBFB, GHR, PTN, DLK1, CTSA, GCG, ID2, TP63, BGLAP, IRAK4, FOXP3, RAC2, CYP26B1, LY6E, CD28, SPIB, HOXA3, EDN3, TNF, SAMHD1, LAMA5, NGF, C1QL1, INHBA, PLA2G6, PHF12, ALOX5, E2F6, CTBP2, EHMT1, ACAN, ANGPT2, STAMBP, CCN1, GABARAPL1, IL1RN, GNRH1, PRMT5, TXN, MFAP2, MBP, CCAR1, TOX, MBNL1, NPSR1, TWIST1, TGFBR1, NPC1, TRIM24, SP110, ALKBH5, ETV5, PIK3CD, NEU1, ATIC, CYLD, CREM, CRTC1, FYN, POLR2A, IL17A, FOXO1, AGRN, SKP2, PTH, ABCG1, IL10RB, NFAT5, ZFP36, FLCN, SRI, SREBF1, PTPRC, PROK2, A4GALT, IKBKB, CD3E, LILRB3, HNRNPD, LMNB1, ELL2, EPHB4, FOXO4, NLRP11, MAPK3, CLEC4G, EBF3, A2M, PER2, ALCAM, CSF1, POLDIP2, HMG20A, KLF11, IL33, FGF1, PPARG, GPNMB, FEV, IMMT, TCF3, OLR1, TRH, KL, HIF1A, SH2B2, SMAD4, MMP9, HIVEP2, STAB1, PTEN, SULF2, SENP1, TRA, HBB, VTCN1, MAPK8, NCR3, NR4A1, FBXW7, RET, CLCN3, RCAN1, FGF19, CX3CL1, ILF3, TBP, IFITM3, AHI1, FGF10, BCL2L1, BDNF, CARD11, MIEF2, RORC, PGF, CASR, CRY1, CXCR4, STX2, E2F5, FES, DIAPH3, ESR1, STAP2, HCAR1, ULBP1, PDGFB, MYD88, TOLLIP, ONECUT1, PLAG1, CD22, NRL, USP22, CUL1, PLAGL2, MARCHF3, ELK1, KIF3A, LRBA, EPHB1, G0S2, VAV1, GAST, PTH1R, NR3C1, MMP13, GPRC6A, RNF20, NR3C2, HLF, BACH2, FASLG, ETV3, WNT5A, CHCHD2, IFI16, MAP3K1, TLR7, ENPP7, ID3, PLTP, H1-1, CENPN, MYB, ZBTB46, PLIN5, IL2RG, PTGFR, BACH1, IL15RA, S100A8, CASP8, OGA, CD34, GNAQ, SIRT1, ACSS2, FOXA1, NSD2, PRKAR2B, PF4, NOX4, ATP8A2, ACVRL1, LIPG, LPIN1, BIRC3, PAK1, RIPK2, TWIST2, SP3, GIP, TCL1A, DUSP1, C1QTNF6, HDAC4, NLRX1, SETD2, DACH1, RPS6KA5, SLC16A3, FLT1, CLDN4, TNFRSF17, HGF, CEBPB, GLI3, IL20RA, SMARCB1, CCL5, LEP, ANXA1, HDAC3, VCAN, LRIG1, SWAP70, FANCA, DDX28, SERPINE1, CARM1, TNFSF14, IRF9, HNF4A, IL1A, ERN2, CLDN3, RPS6KA2, DOK2, COMMD1, SERPINA1, POR, MANF, THPO, RBL2, PNPLA2, IRF8, KLF2, EIF2A, IL17RB, GCNT1, SPON2, MAT1A, CMTM7, MPL, PPARA, ACTL6A, CTBP1, CFTR, RELB, MYBL1, CISH, DICER1, DPH5, ABL1, RAB11FIP1, SMAD5, CYP7A1, TYROBP, LDB1, CDC25B, FZR1, CST5, CLEC4E, CD244, NR1H2, SKA3, APOE, CLEC2D, SPOP, AIF1, LGR4, UCHL1, SMARCA5, TRAF1, BAX, VASP, ARRB2, HSPB6, CFLAR, INSIG2, MBOAT7, HCRT, IFIH1, ANGPT1, CDK9, MUC1, TNFRSF8, ATP1A1, TRAF2, MEIS2, NQO1, ANGPTL3, SCD, AKT1, CDK8, NGFR, PAX3, DBI, PIWIL4, SH3TC2, PRKCQ, ADORA2B, GSK3B, PIK3R1, CPEB1, AKT2, GPS1, ESRP2, ORMDL3, LTBP4, FCER2, PRL, ITGA9, OTUD7B, TNFSF11, TSC2, CTNNB1, NFE2L2, IPMK, NFKBIB, CRH, MDM2, GPER1, TP73, MALT1, SATB1, CCR1, SAMSN1, VCP, STRA6, GJC1, GAB2, HLX, ZBTB7B, MTA3, DYNLL1, SLC40A1, MEF2C, GLI1, ADRB3, ASIP, BNIP3L, BMI1, MRTFB, NUPR1, POU2AF1, PAX7, TNFAIP2, HSD11B1, GRP, CSF3R, TLR3, PIAS2, RNF138, CDK19, MAVS, ANGPTL7, ELAVL1, PSMB11, STIM1, VAV3, CD40LG, MEIS1, IGFBP3, TIMP3, KIDINS220, CCK, CSF1R, BTK, FZD7, NQO2, NRAS, PDK1, TRB, CD209, NFATC1, ELK4, EGR1, GDF9, LTB4R, SPRY2, PTK2B, VDR, IL24, SPHK2, IL6R, EIF4EBP2, TFRC, CSF2, FGD3, CLEC1B, KDM4B, CD36, SLAMF7, FCER1G, ATF2, PSMB9, PRDM5, IL10, C3, PKD1, RIDA, PHLPP2, DAB2IP, JAG1, STAT5A, N4BP1, ICOS, TLR4, EGF, CD48, TRAF6, LETMD1, S1PR2, TMEM79, SFRP1, KMT5B, ACP1, GNAS, UHRF2, ETV4, SERPINF1, MTOR, GCLM, IFT88, IFNAR1, MEF2A, NEIL2, RETNLB, CYBA, NCOA1, DEF6, NOTCH2, PRKAR1A, PROM1, RPS6KB1, HSPB8, RHOB, FOXC1, APLN, TLR2, MRTFA, PRNP, ELK3, KRT10, NEK6, TPT1, IL32, CLOCK, PDE8A, BCL2, MAP2K5, NLRP3, LAPTM4B, MEF2D, BRCA1, CD69, IRS2, CIDEC, CLEC4M, EBI3, NDRG1, SHC1, NR1D1, NOTCH1, CLEC14A, SSRP1, SIX1, MYC, IRAK1, MAPKAPK3, HSF1, CCN2, STING1, EGLN1, KDM5B, POMC, ELL, CSF2RB, TFEC, SYK, ERBB3, FGF7, IFNGR1, FGF21, EFNB1, GJA1, SSBP2, MBTPS1, ITGAM, RUNX3, EIF2AK3, PTPRR, CXCL5, TFE3, DOCK2, CD99, PDK2, FLT3, AK4, CAMK4, NANOG, DCAF1, SP1, GABARAP, TRIM28, MFSD2A, GABARAPL2, MAPK1, TIGIT, ELMO1, STUB1, YY2, SRC, MAP3K14, TAF4B, CYB5R4, CLIP1, UBE2V1, HTT, CRTC2, LILRA5, NOTCH3, CHUK, SPP1, RAG2, MIF, SIRT2, CRY2, ITK, SRSF1, CAMKK1, STK17B, GRN, YARS1, TSPO, USP4, H1-6, CUL3, SOAT1, SLC1A1, BRAF, CCL7, PXDN, RETN, GNA14, RBBP7, GSDMB, SMO, TFAP2C, PAF1, PDX1, HLA-G, SH3KBP1, XDH, NKX3-1, TRAF5, CLEC11A, LNX2, SFTPA1, AZGP1, HOXA9, PLCG2, IRF4, MAPK13, FOXM1, G6PD, CD180, ARG2, APAF1, IL7, RNASE2, IFNB1, CSF3, XBP1, PTAFR, JMY, JUN, RNF139, PPP3CB, SUPT20H, DDIT3, MFAP5, MITF, TGFB3, IRF1, GPR39, TREM1, NCR2, MSC, NDUFS4, SOCS1, PIMREG, IGF2, EGR3, SOX4, NFKB2, IFNG, BAHCC1, SIN3B, CDC6, SLC22A5, AIMP1, SELPLG, DHCR7, SMAD3, AFF4, SLC13A1, KLF6, IKZF3, CDKN1A, GNB2, GFI1, DLL4, VTN, GPS2, ELOVL3, GATA2, CDH1, NUCLEOLIN, IFNA2, EIF6, NCOA3, ADGRE2, PTBP1, PPARD, SUZ12, SOX11, TGFB2, FGF4, HSPB2, FAS, ELOVL5, CIP2A, IL21, PML, IGFBP5, FBXO42, PDE4A, IDH1, SCAP, ZNF507, TIRAP, YY1, HNRNPA1, OMG, PTX3, PPIF, PRKCZ, MYOD1, SMAD7, TERT, LRP5, CD44, REL, CCR5, MECP2, CSF2RA, TNFSF13, IL18, MTUS1, PER1, GPC3, ERBB2, OTULIN, NPM1, CITED2, SIGLEC1, GCLC, ATF1, TNFRSF1B, MEOX1, APOA1, TYR, RTN4, PARP9, MAP4K4, MAD2L1, RSF1, IL19, WT1, MPZ, ITGAL, ULBP2, EPO, GNA15, EIF4EBP1, DRD1, MYCN, MAPK14, TFAP2A, FOXO3, NCF4, DNMT3A, LMNA, PIP5K1B, RABL6, HTR2B, SST, LIMA1, CCAR2, APEX1, RAN, C1QTNF2, CDKN2A, DNMT3B, ECSIT, MED26, ADCY7, OAS1, ASXL2, STAT5B, IRF5, RNASE1, CACNA1A, CEBPA, EIF2AK4, ADAP1, AIM2, TNFRSF13C, PHB1, KDM1A, HSPA9, CYP3A4, SIRT6, EGR2, GNAI3, CLEC12A, SMAD2, BCL3, ISG15, SMARCA4, MNT, CXCL10, CHRM1, IGF1, CTLA4, PDLIM2, HCAR2, E2F4, NRG2, FOSL1, NPPA, MFAP4, MAP3K8, FOXC2, ELF5, ARID1A, SLAMF9, KDM3A, PLK1, GRHL2, SLC15A4, IKZF1, PCGF2, ZYX, EEF1A2, ING4, ITGA11, ENG, BCL6, KAT2A, IL9, RHOA, PDPK1, IL3, NOD2, RELA, TMEM208, MST1R, SMURF1, HSPD1, PRKCE, IL1B, RAF1, ABCD1, IL9R, FLT3LG, BPI, PLAU, LDLR, ADIPOQ, NOSIP, NCOR2, HPSE, AREG, ATF3, CD86, LCN2, F2, ITGB2, GAPDH, APOA4, PGR, ITGAX, KLHL21, IL26, ZC3H12A, RNF111, PDYN, NPC1L1, PSMB10, TXNIP, SGPP2, MS4A1, FN1, BCAP31, GATA1, SLC30A5, CD5, TUG1, CD14, KCNE3, ETV1, POU2F2, RUNX1, KLB, CETP, EIF4E, TNFRSF9, CPE, VIPR1, TGFBR2, TRAF3IP3, PRDM1, ELOVL2, HOXB4, RPTOR, SASH1, VHL, CTSB, MGAT5, HIVEP3, EXOSC10, PRKDC, BHLHE40, RIGI, PTGER4, ARF6, IDO1, AGTR1, OXT, ALOX15, CCND1, SYT11, KLF10, PSMB8, IAPP, NPPB, FOXL2, KIT, RPS6KA3, LIN28B, TRIM33, RPSA, CHRNA3, GNB1, COL18A1, IL27RA, MC1R, LAT, ZNF395, RB1, MET, MAX, JUNB, THRB, FOS, SIN3A, TGFB1, HES5, ESRRA, CDKN1B, GPR15LG, JAK3, TAB1, STAT6, EGFR, CPT1B, TBX21, HRAS, RASSF5, IRAK1BP1, KLF5, IL12A, KDM8, NRTN, GNL2, IL13, NFAM1, LYN, LTA, TLE1, SENP6, STMN1, SRSF2, RGS19, PLCD1, LILRB1, RORA, SQSTM1, PPARGC1B, NFATC3, PRKAA2, NTRK2, HMGN1, CXCL13, IRAK3, IL7R, JAK2, HDAC1, HLA-E, ACACB, MDK, CTR9, IRAK2, BRD4, RASSF1, ATM, CCR2, ZMIZ1, AIP, APOC1, TRIM38, ITGB1, CBX2, VEGFA, CXCL2, SMAD1, RPL23A, ADORA3, TAL1, ATP7B, ABCD2, FANCC, INSIG1, EGFL7, PLD1, CAMP, JMJD1C, CCL3, PAX5, GNAI2, MAF, STAT2, CD2, IL6, DUSP5, IL11RA, PLK2, TET2, IL15, GFI1B, RPS6KA4, RPS6KA1, TP53, PPID, HMGXB4, FCGR2A, SMPD3, AKAP13, OSM, ZUP1, CIITA, LOX, ADRA1A, ABCB4, UCP2, HDAC6, LYL1, KLHL40, PPP5C, FBXO25, VIP, IL5, INSR, AQP11, TCF12, FGF2, ZBTB10, EP300, PARP1, ILK, MPC1, PEX5L, VEGFD, MKNK1, TCF7L2, IL2, PFKFB3, TRAF3IP2, TLN1, GDF11, SMC1A, CXCR2, GFRA2, EPHA2, AVP, AR, NFYA, CALCA, SERPING1, WBP2, QKI, GPR65, CYP51A1, SPI1, TNFSF13B, GATA3, ZBED6, RBPJ, EZH2, NFX1, COL4A1, LGALS1, MAP2K1, ADRA1D, LGALS3, CTCF, TGFA, NFYB, IL23A, APP, GSN, NR1H3, FMO3, NFATC2, CCN6, AMBRA1, E2F1, TSC1, TNFRSF13B, BCOR, ESR2, CXCL1, IKBKG, RNASEH2A, SREBF2, ITGB3, F3, CNTF, RNF5, ATP6V0A2, TRIM37, KRAS, DOCK8, OSMR, TNFSF10, FGFR2, RGS10, HMGA1, PTP4A3
